Paper: PMC3874656
Gene lists read by software from the paper's tables and supplementary files (Rummagene). Names were converted to human gene symbols, whatever the organism studied; row order is not kept.

Column: 1475-2867-13-101.pdf-1-Gene
Genes (24): BRCA2, CCND3, MDM2, MAPK9, CASP2, ERBB3, XPO1, SPARC, EIF3B, KPNB1, FASN, CCNI, RPS5, SOD1, TNFRSF1A, MAPRE1, FBP2, PDCD10, CDC37, NME1, PTP4A1, OAS1, AKAP1, EGR1
